Source: Rummagene, which extracts columns of genes from supplementary tables. Genes are given as human symbols even where the study used another organism, and not in the table's order.

Genes (6): HLA-DRB1, HLA-DQA1, HLA-DRB5, HLA-DQA2, HLA-DQB2, HLA-DQB1
Column: rmdopen-2023-003214supp001.pdf-5-Unnamed_0

Paper: PMC10255040
